Source: Rummagene, which extracts columns of genes from supplementary tables. Genes are given as human symbols even where the study used another organism, and not in the table's order.

Genes (65): FLT4 ACTB SLC6A14 HSPA1A HSP90AB1 ANXA5 ARFGAP1 RAB10 SYT9 TP53AIP1 RAB12 USE1 RAB11B HSP90AA1 NTRK1 MAPK11 ANXA4 NFKBIE COPG1 PLCH1 YWHAZ PTAFR HSPA8 CNKSR1 GOSR1 PTPN22 RAB18 ANXA2 PPP4R1 NAPG AP2S1 RAB11A AP3B2 AP4S1 UBE2V2 ARL4D RAB5C GGT1 AP1S2 RIOK3 STX1B LTK DDX1 ATP5F1A C1S STX19 VAMP2 YWHAQ ARL5A MAP2K2 ACTG1 PVR TPD52L3 AP3S1 HSPA5 MID2 FAN1 COPA VIM RAB23 ACTN1 COPB2 CCDC93 RPL29 STX17
Column: Table_3.DOCX-0-NCBI_gene_symbol
Caption: to preliminary screening. Details and references for these genes are listed in Supplementary Table **S3**  Information of each gene chosen for RNA interference screening tests  Click here for additional data file

Paper: PMC6240689
